Paper: PMC4662488 (part 1 of 3)
Source: Rummagene, which extracts columns of genes from supplementary tables. Genes are given as human symbols even where the study used another organism, and not in the table's order.

Column: oncotarget-06-19246-s002.xlsx-COSMIC-Masternak_Venn_Lists-Supplementary_Table_S1_Venn_diagram_of_HNSCC_overtargeted_genes_and_COSMIC_genes
Caption: COSMIC genes overtargeted by upregulated miRNAs and 76 COSMIC genes overtargeted by downregulated miRNAs (**Supplementary Table S1**)
Genes (1117): RSBN1L, BLCAP, PRPS1, VCL, ELOVL6, MDM2, PLEKHF2, LIN9, KPNB1, RB1, PTPN3, FGF7, PDE12, MASTL, STAG1, NCKAP5, ARL8B, SND1, MED26, TRIAP1, ID4, RHPN2, PPIL4, MED12, SCAF11, PCOLCE2, LHFPL3, BAZ2B, ZNF512, GMCL1, PCGF3, ZNF326, CCT3, LHFPL2, MED21, ANKRD44, SLC6A8, HIC2, H3-3A, RAC1, PHF20, MKLN1, HMGA1, C1QL3, ARPC5, UGT8, TMEM184B, PAQR9, ADGRL1, GLIPR2, CRK, MYC, PLS1, CCN1, KCTD7, SRGAP2, ORC1, RAB33B, RPS17, CPEB3, GPR12, RTKN, MUC1, ZNF711, PRMT5, DSC2, HNF1B, DNAJB4, ATP13A3, GABARAPL1, TUBA1B, SNAP91, ST6GALNAC4, PACC1, AP2A1, ZNF597, ZNF600, MRPL17, PDE8B, NR2E1, USP12, CD244, SYNDIG1, SYNJ1, GJD2, UBR3, COL5A1, FRYL, TPD52L2, VIM, GHITM, C1orf226, ABCF1, EXOC5, TSC22D4, ELAC1, MIER3, PLAA, DENND4C, BIVM, DGKE, CYP2C8, SAV1, NR2C2, JPH3, PCSK6, PLXND1, RBM24, BMPR2, GABRB1, ZBED6, SLC5A3, OBI1, CITED2, CALM3, RGS5, ORC5, RBPMS2, DPM2, RMND5A, DBT, POLE4, VCAN, CALU, MAP1LC3B, RPL27, PTPRM, AP3M2, PRKCE, NKAP, NRP1, SAT1, ZNF282, HSPA4, ST6GALNAC6, MTMR14, ASPNAT, PRRG1, QSER1, NCDN, PRRC2C, WARS2, TNPO1, MICU3, ELL2, SPAG9, SOX11, USF2, BANP, VKORC1L1, CHEK1, PRKAG2, ERBB3, STRN, DESI1, CDK5R1, GOLGA3, CDC27, CBX3, PPIA, CCDC120, NFIA, CRTC1, DLG5, ARFGEF1, IFFO1, SMARCE1, ARRDC4, SALL4, FBXO10, EPB41L4A, RUNX1T1, RAB2A, BOD1L1, NEDD9, PAPPA2, YTHDC1, CDH2, PDE3B, FLOT2, SEMA3A, ETNK1, NRARP, NABP1, OAF, RXRA, MTMR12, SNX11, TFAP2A, YES1, SLC35A3, PFKM, UBE2W, INVS, GNAS, NEK6, USP1, KLF4, EIF4B, RREB1, TSLIG3A, NET1, KIAA0232, ARHGAP21, SNN, SF3A1, KY, FLNC, NKTR, ELMO1, KCTD9, LIPA, TBC1D19, DPY19L2, TMEM121B, TANC1, RNF24, SLC35G1, TRAK2, KCNC4, KIF14, TGM3, SEMA6A, EWSR1, SLC2A3, SCMH1, INSM1, ANP32A, IRS1, COLEC10, G3BP1, CEP135, LRRC4, MMP13, PYGO2, S1PR1, BICDL2, AKAIN1, LRIG2, GXYLT1, EN2, GTPBP2, CNOT4, GSPT2, MYH9, SPG21, HAPLN1, UGGT1, CDK14, ZNF436, VAV3, HNRNPUL1, DST, PPM1H, POU5F1, SINHCAF, NREP, GFOD1, ZNF385B, DYNLT3, VDAC1, PUS7, ABLIM1, RTKN2, TAOK1, CUL5, GMFB, TLK1, IL24, FAM171B, TRAIP, PIKFYVE, AFF3, CALN1, EVA1A, MRPS25, SGMS1, RAB11FIP2, HOXD10, NOTCH2, CCNE1, COL4A1, TBC1D12, SERPINE1, PPP2R3C, TENT4B, ERMN, PLEKHA1, CDC37L1, DNAJA1, DNAJB12, AMOT, CHIC1, MEGF11, RC3H2, C1GALT1, EXO1, UGCG, FSCN1, CTH, MYB, LIN28B, FAM133B, CTCF, PDZD8, ZDHHC15, AK4, DCP2, TFRC, PHF1, GDAP1, FZD7, POLDIP2, ARL8A, AQP11, NALF1, PELI2, GLUD1, PAK6, IRF6, TMTC1, TSC22D1, C8orf88, ULK3, AIF1L, MICALL1, LRP2, PPIF, RASSF5, STK38L, SCAF1, TAMALIN, CDK4, MAP3K4, SDCBP, ATP5F1B, SEMA7A, UBA52, USP14, NOTCH1, ANKIB1, CENPF, COX6B1, KDM7A, XIRP1, RHOBTB3, ATP7A, PER3, NECTIN1, CCT6A, TWF1, RCN2, ADAM19, HTR4, ST8SIA3, PDK4, CEP55, ZNRF2, COMMD3-BMI1, THSD7A, VPS37B, ACTB, RPS15A, MAPK8IP3, PTCHD1, WDTC1, SH3KBP1, ADAM10, XKRX, ZC3H7B, SNX13, DLL4, COPS7A, GOLM1, VASN, TMPO, E2F1, PIP5K1C, ENPEP, RAB14, NRIP3, ID1, PTH, DUSP15, UBE4A, SIX4, WASHC4, LUZP1, FHL3, DSEL, RPL7L1, IKZF2, BSDC1, CHFR, MET, NXT2, ITGA5, RAN, TRIM2, CUL1, TPD52, VPS39, MPZL1, KLHDC10, TMCC1, AGFG1, BCLAF3, MT-CO2, SPRYD4, MOB3C, HNRNPH1, FLI1, RCAN1, NONO, ULK1, HEY1, H2AC18, LHFPL6, HOMER2, HAUS3, NF1, HOXD13, LONRF1, MAGI2, ARPP19, TBL1XR1, SLC7A11, ZNF45, DLG4, TSPAN5, UBE2Z, PPP1CB, MACROH2A1, PACSIN1, HMGB1, ADGRG6, SOS1, AXIN2, LIN7C, POGLUT1, MOSMO, MAGI3, AARS1, TCEA1, PLK1, YTHDF1, CCNI, CMAS, ASPH, KCNA2, PLXNC1, RCBTB2, FGF2, ZBTB33, MT-ND1, EOMES, DDAH1, CCN2, LRRC8D, MDFI, FAM117B, CLEC16A, GRB2, LMNB2, MGRN1, BAHCC1, ANKH, SLC25A36, MTMR3, EPC1, CEMIP, KBTBD8, DNAJC3, CKAP5, RAMAC, SNRPD1, RBM47, WNT3A, SMIM14, TNRC6B, ZBTB8A, RAD21, PLPPR1, TRAM1, SMURF2, TGIF2, GALNT7, NEURL1B, NDRG3, DSC1, NUAK1, CCNYL1, SGPP1, RET, RASSF3, BHLHE22, PRKAR1A, ADGRA2, NCAPD3, MRTFB, RAI2, FNDC4, ZC3H11A, DCLRE1B, IPPK, SRSF10, C2CD5, FAM184A, GNAI1, APEX1, CHRM1, GTPBP1, MMD, YWHAE, PSMF1, SPSB4, SPOPL, TDP1, IVNS1ABP, ENPP4, CLDN11, ARFIP1, PSRC1, HBS1L, RAB23, DYRK1B, RPS6KB1, PHF5A, IKZF1, GRHL1, TRIM26, PRKAB2, TCP1, EYA3, SMS, STAM, OLFM1, DCC, PRKD3, PRR12, FOSB, SLC39A6, NOX4, DNMT1, HYCC1, MAP3K3, F11R, E2F7, ARF1, ACTG1, APOLD1, CHST8, CAPZA2, BRCA1, RBBP6, PNPLA6, ZBTB34, KCNS3, CDK6, SIAH2, IPO5, ATN1, PPP4C, FOXP1, CAMKK1, CISD1, MSANTD4, PHYHIPL, FAM174B, CTNND1, PDE10A, DENND4B, CCZ1B, NAA15, MAP7D1, NPTX2, ACVR2B, HS3ST2, MTSS1, EIF5, SLC19A2, TRIM36, APPL1, GOLGA1, MIS12, GMPS, ATP11A, MYH10, MORF4L2, ZDHHC3, ASH2L, HAT1, RAD51C, ATF7IP, TOB2, DCBLD2, ARPC5L, TUBB, ANKRD13A, SS18, SLC28A3, RPL15, TGFBR2, PTPN4, XPO1, EPDR1, SH2D2A, FANCF, ATP1A1, HS6ST1, MEF2D, BCKDK, ATOSA, CSNK1G2, RPL7A, UBA2, ZHX1, PARD6B, RGS4, ST6GALNAC3, EREG, CRELD1, SUN2, RPN1, PRDM15, H4C15, ARID5B, SKP1, PODXL, PLCE1, SLC2A1, C5orf24, SLC45A4, KIF26A, ENY2, USP46, PPIG, MYNN, CDR2L, ALDH1A3, SLC10A3, RPL36A, NPC1, NDE1, NRP2, UTP4, NAA11, SLC1A2, MBNL3, ATF1, GOT2, MITF, PAN3, TRAF3, CEP85, PTP4A2, ORMDL1, DEAF1, SLC20A2, HOXA10, PI15, CXCR5, CREBRF, DDX46, C21orf91, SNCG, TMEM184C, EPB41, MFN2, AP1AR, RGPD5, EIF5A, AGO4, ACER3, TPI1, GNPNAT1, BTLA, OPA1, ATP5MG, TBKBP1, PNISR, RNFT1, TBC1D15, GPBP1, RNF38, PATZ1, EPM2AIP1, SH3GL1, PPP1R3F, NFE2L1, LRP1, PPFIA3, PPP1R12C, AP3M1, HTT, STAMBPL1, CCDC92, STIM2, NDUFA2, ITGB1, ZFPM2, PRNP, ETV3, ITGB8, TSPAN9, ITGAV, YWHAB, MTMR4, NRL, SYNGR2, DCAF12, GRN, RAP2C, HOXA1, BLTP1, MTDH, GAP43, TFCP2, SUPV3L1, VPS45, KIAA0825, INSIG1, RGS9BP, BMPR1A, RFWD3, ADGRB3, GABPB1, PHC1, MZT1, NDUFS4, SLC35F3, MAPK9, DESI2, STK3, ARF6, RO60, KLHL18, MTF1, MYRF, UBASH3B, BAZ2A, DCP1A, PPARG, MLX, CCDC6, ZBTB10, UNC119B, RGS3, RNF103, GPATCH8, IGF1, SRPK2, DHX15, LZTS3, IGF1R, EMILIN2, SP6, TNRC18, LRRC41, DEPTOR, ABCB10, SLCO5A1, BCL7B, FUBP1, SF3B3, RUSF1, GTF2H1, TTC39A, SERBP1, ABHD17C, COBLL1, JPH1, CDC14A, CCNC, WASF3, CELSR2, SULF1, ATXN7L3, PLK3, CNKSR2, SELENOT, EPN2, RSPO3, TDG, WDR1, NRK, NKX2-3, JAKMIP2, ICMT, ADAMTS10, PRPF4, ADCY3, DMXL1, DNMT3B, DPCD, IHH, PSMA2, RAD51, C1orf74, GDE1, DCAF6, MMP16, NSF, GABRG2, VEGFA, UMOD, RPL19, SNX12, OLFML1, UBB, TMEM25, MAGI1, DISP3, ST3GAL2, BMP2K, LATS1, CDKN2A, ALDH9A1, ENSA, PALM2AKAP2, RBM45, GAS2L3, EVI5, ITSN2, SGCB, SALL1, ABL2, CNTNAP1, ZCCHC2, DCUN1D4, BCL11A, TMEM63B, B4GALT6, HYCC2, PWWP2B, FBXW7, FUCA2, ZDHHC21, GIT2, RAB27A, DENND5B, ACLY, PPP6R2, CRKL, RNF157, APPBP2, MAN2A2, PPIP5K2, LRIG3, RAB1B, FKBP1A, TBX4, TPGS2, WNK1, IL1R1, IFT57, SLC25A51, GFPT2, CCDC43, SUDS3, RPS15, RAB10, RPS6KA5, OXSR1, LOX, VPS4A, CMTR2, KIF5B, SLC25A44, SUSD6, MN1, FBXO28, LMNB1, YWHAH, RIT1, MTOR, FLRT3, SCN8A, GCNT4, RARS1, EFNB2, ITGA11, SOWAHA, SP7, ZNF449, HECA, HOXB8, ARHGAP17, AP1G1, BACE1, CD40, RNMT, SSBP3, PITPNM2, VCF1, H2BC11, RPLP1, EFS, RASA1, HACD3, CDK8, SPTBN4, PCDH20, ARHGAP44, RAP1A, AK2, KIF23, MAF1, PANK2, ING5, CDH20, PAX9, BCL2L13, TRPC4AP, CCNJ, PIK3R1, CNOT7, ANKS1A, INO80D, H3C15, CNPY4, VOPP1, ANKFY1, MIB1, CMPK1, ATG14, CEP19, WWP1, ARMC1, HIPK3, CC2D1B, CNEP1R1, PLS3, CAPNS1, ID2, CKAP4, CTC1, MAN2A1, CORO2B, SRCAP, PRMT8, CLN6, FRK, SUZ12, NDEL1, CHST11, NR6A1, TRIM59, SLITRK1, DAPK1, SWAP70, ITM2B, SCAI, MFAP3, DAB2, EHMT2, WLS, GLUL, PHKA1, VAMP8, FAM120C, EDC3, TBC1D22B, RPS27, TBPL1, GAB2, DICER1, FAM234A, ARMCX2, SLC25A16, DIAPH1, SMARCD2, GNG3, HAS3, GNS, LOXL3, HOXB4, DHCR24, CPEB1, ATP5MC1, SLC71A1, DNAJB5, OTUD4, RNF19A, GPR180, NANOG, UPF2, RAI14, MYL12B, MDH2, KCNH1, GNB1, CEP68, TENT4A, HES6, SHISA7, MRPS33, DENND2B, CAB39, TRMT2A, PI4KB, ATL3, FGF10, CBFB, H2AX, GOPC, SBF2, USP42, CPEB4, HERC2, CACNG2, PTEN, ONECUT1, EVX1, SNX3, GPCPD1, TFAP2C, ABHD17B, FHIP2A, KIF21A, NIPAL1, KIF5C, DNAJB9, TRIM71, CEMIP2, ICE1, SATB2, PCSK1N, RAPGEFL1, CHST1, STRIP1, INIP, PDHX, AKAP7, TOMM70, RS1, TBC1D14, PIGK, ELAPOR2, CHAT, MAP4, FEZF1, TMEM47, TMEM9B, SLC12A6, C6orf120, TMEM245, EIF2B1, TBX2, TMEM170A, PHTF2, INPPL1, BMX, EYA4, N4BP1, LATS2, SOWAHC, SH3BP5, ADAMTSL3, TMEM266, MAPK8, NUDCD2, MDFIC, HLTF, NEURL4, THY1, KMT2A, RAD9A, GATA3, TRABD2B, TTLL11, PLCL2, PRKG1, PARD3B, CTNNBIP1, ETS2, MEOX2, UNC80, TULP4, DCBLD1, CDCA4, OSCP1, NKX3-1, ZFHX3, SCOC, XIAP, MSI2, YWHAQ, ABCF2, DNER, SEC24A, FGFR3, MIS18BP1, NPAS2, AGO2, CDS1, N4BP2, DUS1L, SMARCA5, ZEB2, CUL4A, KLHL36, UBE2D1, ACTR2, PCSK7, OSBPL3, OSBPL6, RASL12, ATRX, ABI3, FBN1, SRP68, AMELX, RFX7, EIF5A2, LRRFIP1, EPB41L5

Column: oncotarget-06-19246-s002.xlsx-COSMIC-Masternak_Venn_Lists-Unnamed_1
Caption: COSMIC genes overtargeted by upregulated miRNAs and 76 COSMIC genes overtargeted by downregulated miRNAs (**Supplementary Table S1**)
Genes (525): MDM4, CDK6, NTRK3, TENT5C, BCL7A, CACNA1D, TAL1, CBLB, MYC, EIF4A2, MNX1, ARHGAP26, KAT6B, RMI2, GPHN, COL2A1, MAF, ERCC3, BCL9, BCL10, CALR, FGFR3, STAT5B, SH2B3, BAP1, ZRSR2, LMO1, LHFPL6, STAT6, GPC3, PHF6, ARNT, CCND1, CREB3L2, CIITA, CHCHD7, CNOT3, BRD4, FUBP1, MYO5A, CCNB1IP1, TLX3, NOTCH2, PTPRB, FGFR1, NF1, PCM1, SETD2, RAP1GDS1, MED12, MSH2, STAT3, NIN, EBF1, RARA, POT1, CLIP1, CYLD, MAFB, VTI1A, EP300, TFE3, TCF3, TNFRSF17, HMGA1, SOCS1, FAS, CBLC, PRDM16, BRCA1, IL7R, NTRK1, WRN, APC, CCNE1, KMT2A, PWWP2A, SS18L1, ETV6, LCP1, CARD11, CARS1, CEBPA, EXT2, TRRAP, LYL1, NONO, RPL5, PAX7, DUX4, NDRG1, MLLT6, PDGFRA, HOXC13, PALB2, MLLT3, CDKN2A, ALK, GOLGA5, CBL, KDSR, CCDC6, KIT, SOX2, EZR, TBL1XR1, SDHD, DDX5, CD79A, PHOX2B, CDKN2C, EZH2, KIAA1549, H3C2, TFG, PTCH1, ERCC5, LMO2, TPM4, TSC1, MAP2K4, MYH9, TRA, NUTM1, PLCG1, KTN1, TRIM24, PCSK7, OLIG2, NUTM2B, IL21R, KDM6A, CEP89, TCF7L2, ZNF384, SRSF3, MN1, ETV5, CEP43, H3-3B, WAS, ARID2, IKZF1, ERBB2, ITK, PML, XPA, MYD88, TET2, MAX, AFF3, PDCD1LG2, NSD2, ZMYM2, MET, RAC1, RPL22, ERCC2, RUNX1T1, MALT1, SSX2, KNL1, MLLT1, FHIT, STAG2, ABL1, SRSF2, ZBTB16, CREBBP, SMO, TCF12, RAD51B, DNMT3A, VHL, SRGAP3, TRD, BCL6, AFF1, ERCC4, USP6, MECOM, PATZ1, KAT6A, NFE2L2, KMT2D, SPECC1, ZNF521, EGFR, CRTC3, PDGFRB, IDH1, NT5C2, SH3GL1, PDE4DIP, COL1A1, NSD3, NR4A3, MITF, FLT3, ERC1, RAD21, IL6ST, ATM, CBFA2T3, PIK3R1, ZCCHC8, SDHB, REL, BCL11A, FH, FOXO4, HIP1, FOXL2, PIK3CA, ETV1, LSM14A, XPO1, GAS7, HOXD11, BLM, SDHAF2, ACSL3, CLTC, BRD3, NACA, JAZF1, HSP90AB1, SLC45A3, PTPRK, ZNF331, TMPRSS2, IDH2, DDB2, PMS1, FNBP1, CANT1, CREB1, NFATC2, ERG, NFIB, TAL2, RECQL4, BUB1B, FCGR2B, RUNX1, TET1, BMPR1A, CDK4, MAP2K2, ELN, PPP2R1A, CD74, AXIN1, LPP, JUN, THRAP3, KIF5B, CBFB, FOXO3, RBM15, SSX4, MYH11, NF2, LCK, SEPTIN5, P2RY8, SDC4, DDX6, ETV4, NCOA4, WT1, FIP1L1, NUTM2A, NUMA1, CREB3L1, PPFIBP1, AMER1, EWSR1, BCR, AFDN, FBXO11, MLLT11, FGFR2, MRTFA, MUTYH, DEK, MLF1, SMARCB1, HLA-A, MUC1, PICALM, TFRC, CHEK2, GATA3, ELK4, HOOK3, ELL, DDX10, MYB, MYCN, BRCA2, TP53, TLX1, CDH1, FANCA, PER1, SNX29, FANCD2, WIF1, TRIP11, SMARCA4, CCND2, MLH1, RPL10, DAXX, RSPO2, FSTL3, H3-3A, DDIT3, TCL1A, NOTCH1, CD274, BCL2, HOXA11, CDH11, FANCF, LMNA, ATP2B3, COX6C, KLK2, PBRM1, POU5F1, YWHAE, NCOA1, KLF4, GATA1, IGK, TTL, FOXA1, PTEN, GNA11, PAX5, FEV, ATF1, RABEP1, CASP8, SF3B1, SFPQ, CIC, ABL2, RHOH, RALGDS, U2AF1, FCRL4, AKT1, MSI2, TRIM27, CSF3R, TPR, BIRC3, LASP1, SDHC, ROS1, FANCC, MSH6, JAK3, ACSL6, PLAG1, FLI1, CNBP, SUFU, MAP2K1, EIF3E, TERT, HNF1A, BTG1, TNFRSF14, HERPUD1, PAX8, ABI1, CD79B, FANCE, KRAS, IGL, RPN1, IL2, GMPS, PBX1, SMAD4, PAX3, PDGFB, WDCP, NUP98, PRRX1, CUX1, KDR, HMGA2, CDK12, GNAQ, FOXP1, OMD, MEN1, SET, TAF15, BRAF, MYCL, GOPC, NRG1, PPARG, ALDH2, PAFAH1B2, ASPSCR1, TSHR, TSC2, MAML2, CRTC1, ATRX, HEY1, RANBP17, DNM2, SYK, TRAF7, PRDM1, FANCG, ACKR3, HOXA9, AKT2, SMARCE1, HSP90AA1, XPC, PRF1, WWTR1, ASXL1, KDM5C, PRCC, DICER1, TCEA1, CDX2, SBDS, BRIP1, ATP1A1, ARID1A, JAK1, NSD1, TPM3, CRLF2, POU2AF1, PSIP1, BCL11B, PTPRC, MLLT10, IRF4, LRIG3, KLF6, CHIC2, TFPT, PRKAR1A, H4C9, CTNNB1, PIM1, CLP1, RAF1, DCTN1, NFKB2, RSPO3, RNF213, NKX2-1, FBXW7, LIFR, ELF4, GATA2, HLF, MSN, CAMTA1, ATIC, JAK2, HRAS, SSX1, RET, GNAS, NUP214, KMT2C, SHTN1, RB1, CCND3, AKAP9, KDM5A, EXT1, BCOR, FUS, SLC34A2, NCOA2, MTCP1, SUZ12, CDC73, NRAS, STK11, NAB2, MDM2, ARHGEF12, UBR5, HNRNPA2B1, TRB, TRIM33, SS18, RNF43, NPM1, PTPN11, TNFAIP3, CHN1, EML4, EPS15, ECT2L, HOXC11, HOXD13, PMS2, BCL3, SETBP1, CLTCL1, FOXO1, HOXA13, MPL, KCNJ5, TOP1, TFEB
